Paper: PMC4238384
Gene lists read by software from the paper's tables and supplementary files (Rummagene). Names were converted to human gene symbols, whatever the organism studied; row order is not kept.

Column: cin-suppl.7-2014-019.nxml--GENE
Caption: that were predicted by at least two of the three methods are listed in **Table 2**  Predicted experimentally validated targets obtained from our feature-dependent model (feature-MCMC), the model without additional features (non-feature), and the GenMiR++ methodSmarce1FKBP1ABCKDKCCNE1aadatSCAF1NDUFB6aph1aMUC1Tppp3TMEM183AMpstWBP2TPM1BTF3L1vps25MARCKSL1DNMT3AHivep1BCAT2MAGEA12Magea6TCOF1Pole4c18orf10dtymkGramd1a
Genes (14): NDUFB6 BCAT2 TPM1 TCOF1 MARCKSL1 MAGEA12 MUC1 FKBP1A CCNE1 TMEM183A SCAF1 DNMT3A WBP2 BCKDK
